Paper: PMC3775722
Source: Rummagene, which extracts columns of genes from supplementary tables. Genes are given as human symbols even where the study used another organism, and not in the table's order.

Column: pbio.1001661.s003.xlsx-Sheet1-Gene_s
Caption: (NA), 1,801 Pacific Islanders (PI), and 37,061 EA (for details, see Materials and Methods, **Table S1**)  Categorization of tagSNPs. TagSNPs are categorized on the basis of the primary phenotype in the original GWAS report, and by whether these SNPs were categorized as index SNPs or not in the present analysis.(XLSX)  Click here for additional data file
Genes (45): MAFB, HNF4A, ADAMTS9, PPARG, TMEM18, LPL, ANGPTL4, HMGCR, MLXIPL, MC4R, APOB, FADS1, BCL3, ABCA1, IGF2BP2, GALNT2, NEGR1, LIPC, GCKR, TCF7L2, GNPDA2, ANGPTL3, SLC30A8, FTO, THADA, TOMM40, SH2B1, HNF1A, PLTP, KCNQ1, KCNJ11, TTC39B, TIMD4, KCTD15, LCAT, CETP, WFS1, JAZF1, CDKAL1, MTCH2, LIPG, TRIB1, PCSK9, LDLR, MTNR1B

Column: pbio.1001661.s004.xlsx-Sheet1-Genes
Caption: Islanders (PI), and 37,061 EA (for details, see Materials and Methods, Table S1 and **Table S2**)  Raw meta-analysis data for each of the index SNPs is given in each PAGE subpopulation, including the number of individuals in the subpopulation, the observed effect size and s.e., the p value associated with testing the hypothesis that the observed effect was significant within the subpopulation (p_Beta_<subpopulation>_ = _0), and the p value associated with testing the hypothesis of equal effect size in European and non-European populations (p_Beta_<subpopulation>_equal_Beta_Eur.Am.), as well as the generalization category for that SNP in the subpopulation (<subpopulation>_snpcat). (XLSX)  Click here for additional data file
Genes (43): LIPC, THADA, MTCH2, JAZF1, LDLR, IGF2BP2, GCKR, HMGCR, ADAMTS9, MAFB, MTNR1B, TRIB1, PCSK9, NEGR1, MLXIPL, KCNJ11, TMEM18, FADS1, GNPDA2, HNF1A, PLTP, CDKAL1, GALNT2, TTC39B, CETP, TIMD4, MC4R, LCAT, LPL, ABCA1, SH2B1, BCL3, PPARG, FTO, SLC30A8, ANGPTL4, HNF4A, ANGPTL3, KCNQ1, APOB, WFS1, LIPG, TCF7L2

Column: pbio.1001661.s005.xlsx-Sheet1-Unnamed_2
Caption: individuals used for index tagSNP analyses varied by phenotype, with an average of 7501 (**Table S3**)  Details of the effect sizes and generalization results for the 12 tagSNPs with inconsistent effect size observed in the EA and AA PAGE populations, extracted from Table S2. (XLSX)  Click here for additional data file
Genes (7): MLXIPL, TRIB1, KCNJ11, FTO, GCKR, CETP, LIPC
